Paper: PMC3618717
Gene lists read by software from the paper's tables and supplementary files (Rummagene). Names were converted to human gene symbols, whatever the organism studied; row order is not kept.

Column: v1.xml-TABLE_I-Antigen
Genes (6): CD80, CD68, CD14, TFRC, CD86, FCGR1A
